Paper: PMC11228892
Gene lists read by software from the paper's tables and supplementary files (Rummagene). Names were converted to human gene symbols, whatever the organism studied; row order is not kept.

Column: mmc2.xlsx-Table_S1-Unnamed_3
Genes (2241): UBE2B, RSRC2, PDCD10, SYTL2, EEF1G, PARP11, TSLIG1, TCF12, USP16, PI4KB, CACNB4, GOLGA4, NIN, APP, FGFR1, ATP6V1H, TCTN1, PDE1A, RABL3, EYA3, PSMG4, POT1, ALDH1L1, PPOX, IFT22, MTR, LRP6, PRMT9, MICOS13, CELF6, ZDHHC17, TUBD1, ACOX1, COQ6, NUMB, RNF10, NSMCE4A, DCLK1, PMM1, VLDLR, PRMT1, YBEY, SNX4, VPS26C, SLC25A30, ANKRD28, CELF2, KCNH7, LHPP, DIS3, FIBP, CREB1, SMURF1, ACTN1, FNBP1L, MORF4L2, ZRSR2, TPM3, SSR1, IVNS1ABP, SYT7, JADE2, SPRING1, FBXL4, VDAC3, UBR7, SPRED2, PRKRIP1, SOCS7, KIAA1328, UBE2D4, SEZ6L2, SPART, SLC25A13, ECPAS, PTS, EVI5, CSNK1A1, THAP6, TRAF3, FBXL20, PRDX5, C1orf52, RFT1, SUZ12, JPH4, ALG14, PTPRZ1, UBP1, NOL4, CAMSAP2, CRLS1, XPO1, AKAP11, PPP2R5C, SMAD2, CTIF, HMGB1, GAPVD1, SHPRH, RBM6, CACNB3, VPS33B, LCOR, DIP2C, CCDC112, NOL10, ACVR2A, LCMT1, DAZAP1, YIPF1, ITCH, ERCC8, MXRA7, EMC4, CCDC88A, SEC23IP, UAP1, DYNC1I2, PGAP1, ZC2HC1A, LARP1, CCNYL1, HSD17B4, RBM5, INTS6, QSER1, HMBOX1, FAT1, CAMK2G, ARRB2, VPS26A, NSUN2, RFC1, TMEM181, TNRC6A, MORN4, DGKB, AFTPH, GPHN, ITSN1, TRPC1, ABHD18, KLHDC10, TVP23A, DNAJB14, ARAP3, SLC8A1, SIPA1L1, ZNF143, PITPNC1, RIMS2, LSM14B, RALB, CCDC66, ARHGAP12, DECR1, GATD3, MINDY3, VRK3, RAB5IF, PPP3CB, TTC8, APEH, SZRD1, ANKHD1, PHF1, SNAP25, COX20, CACNA1G, PIGP, RICTOR, SAMD4A, PBX1, HAX1, THUMPD2, TIA1, R3HDM1, FPGS, MATCAP2, EEF1D, SPECC1, TMEM167A, ABCB9, CAPZB, GABRA2, CLTC, DHX35, ABCA5, NCAN, PRPSAP2, ZNF92, NRBP1, C9orf85, PICALM, TASOR2, ZFX, CRYZL1, ROGDI, MGLL, SRRM1, CDIN1, NARS2, ERLIN1, UNC5C, NR2C2, DDX49, ATG16L1, RAB30, LARP1B, OPTN, PTPRA, FERRY3, MECP2, LCLAT1, MZT2B, MPPED2, SLC7A11, APC, SMIM7, THRB, STAG1, BOLA3, SLC37A3, CNNM2, GRAMD2B, AP4B1, TBC1D1, MYO1B, HNRNPM, TRIM33, ZFYVE27, PPIL2, ANAPC7, PPFIBP1, DGKH, RABGGTB, ATXN1, CADM3, TBCE, MTMR12, NDUFS4, POGZ, ATP8A1, APBB3, PTPN9, SLC41A2, MBD2, RANGAP1, CTR9, HNRNPC, SH3BP5, CHORDC1, ALG5, RMC1, ST6GALNAC6, FNIP2, NFIX, FOXRED1, CWF19L1, MCRS1, ARHGEF11, CORO1C, SLC35A1, KIAA0513, BRAP, ARMCX5, METTL5, ZCRB1, TATDN2, SPG21, VEGFA, SMURF2, SS18, ACADM, IL6ST, TCAIM, MTX2, TJP2, PKN2, FUS, KRR1, PTPRO, QTMAN, LCORL, SUSD4, GLRX3, NPM1, EML5, HSF1, ZCCHC2, TM2D3, GSK3B, EXOSC2, GTF2A2, RPS6KB1, ERCC1, MLLT10, FAM76B, SRSF3, PSMD5, ABLIM1, HECW1, COG4, RETREG3, CLASP2, ACBD5, RERE, ZNF35, DHX9, GOPC, TARBP2, ZFYVE21, KDM2B, ATP2B2, SETX, RAP1B, ZFYVE26, PAN3, LRP8, VXN, BANF1, CLTA, TMEM222, PLLP, VPS13D, SLIT2, GUF1, PRKAR2A, NHP2, DNAJA3, UNC79, EAPP, CPSF6, MYL6, TNK2, DLGAP4, CPLX2, RSRP1, NADK2, ZDHHC20, GPATCH2L, SLC25A16, ZDHHC3, RPS6KA6, LRIF1, ZNF644, BBS5, PHC3, RAB22A, ZNF776, TMEM59, SLC35B2, SOX5, RAB6A, KDM6A, CCNL2, NUDT5, KIDINS220, DBN1, ZNF664, RORA, SCAI, DDX42, PCNP, JAKMIP2, GPBP1, AARSD1, CDC23, CCDC90B, RPE, RPRD2, SIK3, TRAK2, SPRYD7, RCOR3, OSBPL6, PPARD, KMT5B, SCYL3, GORASP1, RUNDC3B, NCOR1, TUT4, PPP2R3C, RIC8B, ADIRF, YIPF4, PTPRM, RAB11FIP3, FN1, MYBPC1, ATRX, MSRA, AP2B1, MON2, OPALIN, ASPH, TBC1D5, GOSR2, SREK1, ZNF706, MTIF2, MPHOSPH9, MAGI1, SS18L1, ZNF227, PPP6R3, FRS2, PTCD3, CACNB2, HNRNPA1, WDSUB1, ALYREF, COQ4, DUSP11, EAF1, ABRAXAS2, HNRNPAB, ING3, SAP30L, AREL1, C3orf18, CIART, SMNDC1, CNST, CDK4, COBL, CLK1, DHX36, CNTRL, PAN2, PPP3CC, AP1S2, OFD1, PEX5, DIAPH2, BCS1L, ANKRD12, SLC24A2, INTS11, CAAP1, BBX, PHLDB2, ACBD3, R3HDM2, PUF60, UQCC1, SEC31B, PHF14, ACAD11, COA8, SLF1, REEP3, WHR1, TXNDC11, YY1AP1, DOCK7, COX6B1, FAXC, PTPN3, NAP1L1, TBC1D9B, KDM1A, KDM4C, RANBP3L, PPP4C, OSBPL9, SUMO2, DAB2IP, GABRG2, MED23, TERF1, CRIM1, GLA, NCOA2, ZFAND6, ST3GAL6, EPB41L3, KCTD17, PRRC2B, SFXN5, MEAF6, PCID2, BMAL1, SECISBP2L, WDR26, NT5C3B, SCYL2, CDK10, GRIA2, TSGA10, CRLF3, HEXA, DMD, PRPF38B, ARPP21, PIK3IP1, AGA, PTPN5, SYNJ1, MVD, MAP3K4, ACY1, MBNL2, ZNF608, GIT1, ATP9B, SHC1, GIPC1, MORF4L1, ABI2, TACC2, EPB41, ENTPD4, ALDH3A2, SEC24B, AP1AR, OCIAD1, ATP2B4, SERGEF, SLC4A4, CAPRIN2, MICAL2, U2SURP, GFPT1, EIF2D, FEZ2, FKBP5, VTI1A, MATR3, ATF2, ANK3, TTC7B, CTPS1, HDAC9, RMDN1, PLEKHA1, DZIP3, PPP4R4, CELF4, TMEM11, PAX6, BNIP2, NTAN1, ZZEF1, PLPP1, TEP1, CADM2, DBNL, NASP, MED24, RBM7, CADM1, EMC10, METTL9, ARMC9, PLEKHA6, RIMS1, BABAM2, TPRKB, HERPUD1, GALT, HSF2, ANO5, PNISR, FUBP3, VPS53, BCL2L13, HSPA12A, CPEB2, CLK4, SAP30BP, SDR39U1, ATG13, GAS7, FAM13B, HDAC3, C6orf62, COPS8, RPS3A, PRDM2, STAG2, NCK2, BRCC3, KBTBD3, UVRAG, RAPGEF6, ARNT, ITM2A, PAPOLA, XPO4, PAK3, SGSM3, PRPF18, PCYT1B, DYRK1A, SRSF6, AGAP3, OSBPL10, UCHL5, PTDSS2, NEIL1, TPD52L2, TMEM260, FLRT3, ARID5B, UBE2V1, HDDC2, RUFY3, PDCD6IP, DNAJC27, ASB6, KMT2E, NOC3L, SNAPIN, FSTL5, ST13, CCDC25, HIF1A, THOC5, SPOP, ZNF655, DPCD, MTMR10, NARF, ATP6V0A2, SENP1, NQO1, DESI2, CFLAR, NDST1, OARD1, ATP2B1, NDUFAF5, OXR1, ANKRD16, DPY30, ZNF207, KPNA1, EIF4H, SRPK2, CCDC91, MCCC1, VPS13B, BLTP3B, FSD1L, CLTB, TAF15, LZTFL1, ATP1B3, PRUNE2, LPIN1, ATXN3, DPF2, VHL, SNCA, NME7, PARP8, RPRD1B, CHD6, PHKA1, SLC6A6, SEC22C, AMBRA1, SYT5, LIN7A, PTBP2, KIF13A, DNAJC2, TRIQK, GNE, ATL1, PCBP2, RPS15, SMARCA4, MAN2C1, FBXO44, WDR19, DGKG, COG1, RHOT1, RLIG1, EEF1AKMT2, DMXL2, MAP4, SENP7, USP45, EED, LSAMP, OPCML, THAP5, TAF1, PRDM5, TCEANC2, ANXA6, UBA3, KCNMA1, KIN, PAM, ENAH, SARAF, SNTB2, RBM18, RAB8B, PLS3, CPNE5, ABCE1, PCLO, DNMT1, CAMTA1, GLT1D1, CSPP1, PTPN23, KIAA1217, HECTD3, AGTPBP1, EIF4G1, KTN1, PDCD2, PSMA5, HAUS4, NCKAP1, LDAH, MRPL47, COG6, PPIP5K2, FAM219B, ZDHHC15, AIFM3, DPH5, PLCB4, ADAM11, UBQLN1, NUP54, RAB4B, IFT46, PLA2G12A, PRKAA1, PEPD, HYCC2, TCF4, ZUP1, RYR2, TUBE1, STRN4, HNRNPLL, ASNSD1, APLP2, PTPRS, ANO4, PTPRU, DCP2, L3MBTL2, UHRF2, ASH2L, ANKRD42, GPS1, MTX3, ARRB1, AMPD2, FIP1L1, USP54, TACC1, NUP58, GIGYF2, VEZT, ZBTB37, CCNL1, SLC25A40, PPP1R21, TUBG2, LAMTOR2, KIF6, EXOC1, LHFPL3, FAM169A, KIF1A, MDP1, PPP1R9A, EFEMP1, ACAD9, BBS4, SARNP, IFT52, ARHGAP44, FBXO16, PTK2, TMCC1, CASK, ANGEL2, SCAMP3, ZRANB2, SNRK, YAF2, SUPT4H1, EHMT2, RUBCN, EDIL3, GOLIM4, SLTM, LAMTOR3, HMGN1, WDR59, GDE1, ASRGL1, KCNQ2, CTNNBIP1, PTPRT, BEND5, ALMS1, GYG1, RAB11FIP2, MYO18A, SRSF7, PKD2, MAP3K7, WSB1, TNIK, SPPL2A, HAUS2, CEP85, NELL1, KIF21A, NUP188, SEPSECS, DHX40, MEF2C, STOML1, MBD5, GABBR1, BPNT1, TBL1XR1, CUTC, STARD3NL, PHTF2, HNRNPL, GOLGB1, ZMYND11, WNK1, IFT122, NR2C1, SLAIN2, FERMT2, CLOCK, TFDP2, CTNNAL1, SLC66A2, SSX2IP, SGCE, CELF1, RAP1GDS1, CSTF2, G2E3, VPS18, SGIP1, CYBC1, ADD1, ANK2, SUCO, SMARCC2, WBP2, CHIC1, NIPA2, SLMAP, ASPSCR1, TMEM167B, CERS5, SRSF10, DYM, ARID4B, TMEM245, TSR1, SETD5, KCNK2, TTC39B, DLD, KLHL5, ZFYVE9, AKAP9, CLDN12, ABHD14A, ULK4, ATPAF2, DDX50, CAMK2A, EPRS1, NF2, ACIN1, ILRUN, PDP1, CBLL1, MAGOH, ADCY9, FARSB, BTBD10, ABHD10, PPP4R1, NISCH, MFSD6, NSMAF, ANKRD17, SERAC1, TLK2, ADGRB3, ADCYAP1R1, SEPHS1, PXK, HACL1, MACF1, BIN1, NREP, ARIH2, GCAT, USP33, CHURC1, TMEM205, XPNPEP1, ACSS2, MSL1, CALCOCO1, AP2M1, VTI1B, UQCRH, HIKESHI, GPM6B, DENND10, IFT81, TASOR, MBD1, SPATA7, CNPY3, APBA2, DMTF1, ARHGAP26, ARHGAP21, SF3B3, SSH1, EHMT1, MCF2L, AKT2, KCTD10, SLC25A23, UNC13A, EIF3I, DESI1, NAA16, SCFD1, STAT1, PRMT7, MAP7D2, METTL16, AGFG1, CHN1, UGGT1, NPTN, TRA2A, SLC4A7, PTPRN, NFIB, CRIP2, RPS25, TMEM161B, DNAJC19, UNC5D, TBC1D12, SSBP2, ARK2N, DZIP1, BCAS3, ZNF385B, GTPBP8, ANKRD10, STX18, GALNT11, MFSD1, SNX19, SACS, MAP3K9, CLIP1, TXNL4A, PMS2, PHKA2, ST7, RPS27, PKIA, NPAS3, NOSIP, ASTN2, NONO, DAAM1, UGP2, ALDOA, GON4L, NFASC, PBDC1, NAV2, SNRPC, CHTOP, SH3PXD2A, SYNE1, MFSD8, HMGXB4, DNM1, LRCH2, MFHAS1, METTL26, AGAP1, PRUNE1, PUM2, HNRNPR, SECISBP2, TOGARAM1, PPP3CA, PSPH, OBI1, PPP1R13B, MACROH2A1, GARNL3, ZNF567, CACYBP, USP15, CIT, FBXW4, PPP2R2D, SLC17A5, TMEM135, USP19, WDR20, CSGALNACT2, MAOB, CAMK2D, RELL2, LRRC28, TDP1, VAV2, DLG3, CTTNBP2, UBE3A, PIK3CB, DLG1, RALGAPA2, DCUN1D3, MTO1, EXOC6B, PHF20L1, CSNK1G3, MBNL1, RGS12, PHACTR2, MAPK3, EMSY, CECR2, DMWD, UFM1, AP1M1, PAPOLG, TANC2, TASP1, TJP1, PBRM1, TRPS1, SCP2, NOVA1, TXLNA, SMARCA2, ZNF410, KIFAP3, TEX10, THAP12, ZSCAN29, POLL, BAG6, AK2, MAG, SLC25A17, VAV3, NUMA1, SLC38A1, FAM120B, MTSS1, UNC13B, LTA4H, ERBIN, C8orf76, NENF, HNRNPH1, TRMT11, SLC30A6, DPM1, RFX3, TMEM196, POGK, EMC8, TNRC6C, KIRREL3, TMUB2, UPRT, ATP2B3, PRPF19, NCBP1, NLGN3, RBM26, REPS1, MTMR2, KIAA0319L, PELI1, MEF2A, SEMA6D, ADGRL2, NTPCR, CABIN1, SENP5, SLC43A2, ABTB1, WASF1, DTNB, NAV1, RTKN, C2CD5, MAPKBP1, THYN1, SLC44A2, ZC3H11A, RBM23, ATP5MC1, CIAPIN1, MARK3, HERPUD2, RFK, IMPDH2, ETV1, TFDP1, TIAL1, DPY19L3, BRD8, SHF, PDK1, NLE1, MYEF2, LRRC4C, BLTP1, ME3, BLOC1S6, CAPN7, PACS2, C6orf136, CTNND1, NGLY1, ARNT2, AKAP8L, PABPC4, G3BP2, MAP3K3, NKTR, CCNDBP1, PPP4R2, IDH3A, PLEKHA5, TRNAU1AP, RPS24, SRRM2, ARID1B, DENND4C, FLOT2, MAPKAP1, SLC20A2, ASB8, NOP58, WBP1, ILF3, FOXJ3, RBM10, PPP2R1B, UBFD1, BRD10, RPGRIP1L, CAST, PPP1R3F, PPFIA1, DCUN1D4, TAOK3, NDRG2, MRPL52, KDM3A, CHD5, MYH10, MTMR3, PHF3, ALKBH8, STIM2, NNAT, SPIRE1, ATP11B, EPC1, RGL1, ELMO2, DRAM2, DNM1L, RUFY1, FBXO42, ARMC10, ARHGEF7, FAM53B, HECTD1, DST, ARHGEF9, ERP29, NEMF, CCP110, AP2A1, ACTR2, SMG7, FRMD4A, HM13, TLE4, IFT172, TMEM68, OLA1, RNF115, EIF2B3, RAP1GAP, FMNL2, INTS8, IWS1, CLSTN1, ZEB2, RGS14, DDHD1, TMX2, SLC33A1, DPYD, LETMD1, CSNK2A1, SAFB2, CKLF, NFAT5, DAP3, CNKSR2, CEP57L1, FRYL, SIL1, TTC17, DHX30, GRM5, ZNF280D, EPB41L2, YWHAZ, IVD, DBT, POU6F1, SETD2, RGS6, FBXL3, DCTN4, KIF2A, CDK5RAP1, CGRRF1, FAXDC2, NPR2, RBPJ, ATP6V0A1, PRKDC, PDE4DIP, WDFY3, THAP1, KANSL2, AKIP1, PKP4, XPA, CSNK1G1, COPS7B, NAGK, DNMT3A, PHF8, YTHDC1, EPHA6, LIMCH1, EPN2, TTLL11, ERC1, GPATCH8, ABI1, RPL21, HIRA, MTF2, LYRM7, USP3, BBS9, SLC9A6, PRPF40A, EIF2A, DTX3, CERS6, ODF2L, EIF4G3, RPS6KB2, MTCL1, ZCCHC8, DDI2, MBD4, TMEM62, RRAGB, TRRAP, ARHGAP23, BCAS2, SNAPC5, PTPRG, OTUD5, NT5C3A, SNRNP70, DCAF8, HEATR6, NFIA, BIRC6, ZNF638, HNRNPA2B1, SYNCRIP, TSG101, SEC24C, RTN3, UBR4, TXNRD1, KMT2C, MED31, MBTD1, DNAI7, DOCK4, MAEA, RALYL, CIBAR1, CAMK2B, FCHSD2, WDR17, CCDC61, PEX19, STX16, CLASP1, FAM53C, CARNMT1, CDK16, TPD52, ZNF317, ACTR3B, NSMF, TBC1D23, MEMO1, SIRT5, LSM1, STARD4, ACP1, KARS1, MATN2, SNX5, COP1, AACS, ITPR1, CAMSAP1, UBE2Q2, ELAPOR1, CDC42BPA, INIP, NFU1, PRKAG1, KLHDC9, PIAS2, ARV1, ATP13A2, PSME4, NEO1, RNF114, SLC25A36, CALD1, LRRC49, CYFIP2, PAQR3, ADD3, TARS2, LRRTM4, HINFP, EFNA3, FBXW11, TAF1B, TOM1L2, RPAP2, RAPGEF2, ALCAM, GUK1, GEMIN2, CDC42SE2, CLDND1, EHBP1, RHBDD2, BRSK2, MTMR1, GLMN, SORBS1, RBM39, MYO6, PPHLN1, CEP290, DENND1B, ZMAT4, PEX5L, VRK2, DTNA, RBBP5, PEX2, DENND5A, PITPNB, MMS19, CADPS, USP8, LRCH1, ERC2, TUSC3, MYO9A, ANKRD46, TRMT6, CAMKK2, USP47, PRPF3, CEP250, LRRFIP1, BFAR, PPFIA4, PPP2R2B, OCIAD2, EPHA5, PIGX, WDFY2, LMAN2L, ASAP1, PTPMT1, IAH1, KAT6B, DYNC1LI2, SIPA1L2, CREBBP, LUC7L3, ITPA, ITGA6, DNAJC1, SORBS2, LRRC40, SDHAF2, EML2, CPNE1, PIGU, LZTS2, FKBP14, KCNAB3, USP24, FNIP1, TXNDC16, ZDHHC16, SENP6, FAM168A, TOMM34, DIS3L2, PWWP2A, CNEP1R1, CDC7, RGS8, CCNC, NAA25, STX3, COPG1, GKAP1, CCNT2, GRK3, ARB2A, SIRT1, ZNRD2, DCTN3, RNF34, SOX6, PHLDB1, RNGTT, CALU, SLC9D1, CTNNA1, SLC25A14, NVL, PTPN12, ANKRD6, UTP11, ATAD2B, CCAR1, PRRC2C, CADPS2, CTNNA2, RPS6KC1, PPP4R3B, DCAF10, NMT2, SRGAP3, OS9, NAV3, PPIA, AKAP10, AP5M1, PER3, ZNF346, C5orf22, CEP170, EFNA1, MAP4K3, ABCD4, TGFB2, ATOSA, FBXL2, GRPEL2, TM2D1, ZNF384, RNF138, MRPL33, EIF5A2, GPD1, LATS1, LRRFIP2, ANKRD27, SNAP91, RAD17, CYRIB, PDE2A, SYNJ2BP, DOP1A, OPHN1, U2AF1, CCM2, RBFOX2, NEDD4L, PLPPR4, ERGIC3, ME2, SMC5, MFN2, ARL15, MORC3, SERP2, NRXN1, GTPBP1, LIAS, RNF38, ESRRG, WDR41, GZF1, ZNF512, MAP4K2, AFDN, MLX, LRRN3, BAZ2B, MBP, EML1, ORC4, GNPTAB, GALE, EWSR1, BCL11A, NUP88, MTA1, BCLAF1, MBIP, PLCB1, OGDH, CHCHD3, LARS1, RARS1, NSFL1C, MAGI2, ENOX1, ELAPOR2, HIBCH, CTBP1, ADGRL1, ENPP2, LSM14A, BAG4, RAPGEF1, SPHKAP, OSBPL8, USP7, TMEM64, KANK1, RPL10, CPLANE1, ADGRL3, CDS1, PDE8B, CGREF1, GK5, DIO2, IFT38, RBSN, ENSA, CHD3, ANAPC10, ST3GAL3, HNRNPD, CCDC136, GPR180, SNX11, PIGF, CIAO2A, EIF4ENIF1, C8orf34, TSC2, SCAF4, IPO11, GFM2, SPATS2L, ZNF821, AGPAT5, HMGCS1, CEP97, TOP6BL, NUTF2, PPP6R2, SF3B6, DPY19L4, PMM2, P4HA1, VMA12, LGMN, TPM1, INTU, NOP16, ELP6, MKNK2, ELK1, TSC22D2, HIPK3, FRY, ARL13B, DMTN, ALS2, MKS1, EIF6, ANKRD11, SEC11A, KIZ, CDC16, RNF14, USP53, SNAP23, ARHGEF10L, LMO3, CACNA2D3, REXO2, TTC3, CLK2, YPEL3, WDR45, FBXW8, POU2F1, TTLL5, KANSL1, GRIA3, ABLIM3, DGUOK, AFF3, DCAF6, HMGN3, TGFBR1, FNBP1, TYW1, SYNRG, SLC8A3, SEC13, ST8SIA1, MEIS1, LRSAM1, KMT2A, STXBP1, KIAA1191, MEF2D, ANKRD29, TAPT1, N4BP2L1, CLVS1, SLC38A6, GMPR2, DLG2, IDH3B, TEX30, CPEB4, SMYD2, DROSHA, PHF21A, PPA2, ZNF33B, LMO7, ZFYVE1, WASHC3, DLGAP1, BPTF, GPCPD1, GAB1, SNX6, MCFD2, SPAST, FGFR1OP2, NRXN2, TTC39C, RGS7, RPL17, TRAPPC1, ZC3H14, CEP350, COMMD4, MARK1, RFC2, SEZ6L, HERC3, EIF4A1, MFAP3L, GALNT13, TCERG1, UBA2, MEGF8, PAXBP1, HERC4, NAP1L4, MPZL1, SUGT1, SGMS1, PEG3, LRCH3, SIRT2, FHL1, ALG13, TAC1, FMR1, CDK19, CEP164, TRO, STAU2, NHLRC3, SCRN2, ARFGAP2, SON, UBAP1, FAM76A, DPH3, RXYLT1, RPN2, ODF2, NCAM1, PFDN5, CAMLG, ZC3H18, MEIS2, VCF1, MDM4, RBM14, PDZD4, KLHL7, COQ5, GPSM2, SLC38A9, ANAPC16, FXR1, TRA2B, MKNK1, DOCK9, MFF, PACSIN2, HACE1, UNC80, MINK1, SMARCE1, GTF2I, PANK1, TRPM3, C21orf91, YTHDF2, NDUFA3, NMRK1, SMC1A, RALY, MAN1B1, SEC14L2, RMND1, PPP2R5A, EZH1, TOMM40L, RNF5, NSD2, CNOT8, BABAM1, CEP192, MAP7D1, ADSL, CAB39L, OPA1, CNIH4, USP25, KAT5, CNOT2, FLNA, GNS, FNBP4, MPV17, TENT2, PALLD, GOSR1, STRADA, BRD2, TADA2A, ANKS1B, CHL1, FOLH1, CD47, CINP, KALRN, GTPBP10, DENND4A, LYRM1, BTF3L4, FYRD1, DOCK10, RAD51C, GSAP, MYRIP, USP4, SAXO6, EFCAB14, CEP70, RER1, DERL2, FGF1, ILK, DONSON, BCAS1, SRSF2, SOBP, ABHD16A, FBXO25, PRXL2C, APIP, RWDD1, SFSWAP, MAPT, PHTF1, SDHC, SLAIN1, LUC7L2, GIT2, FHOD3, BROX, NSG1, TRMO, SUPT5H, RWDD3, SURF4, BRD7, VPS41, CEP20, WDR35, EXOSC1, MBOAT2, XIAP, AP1G1, BLTP3A, MPRIP, INO80, INTS9, GRIK2, ADGRB2, DNAJC6, KRIT1, NPEPPS, MED20, CSMD3, PSMG1, TTYH1, TARBP1, DNAAF2, KLHL8, ELMOD3, ZDHHC21, GNPDA2, KCTD20, GLT8D1, GGA3, ATG5, PARL, RNF157, SLC44A1, APTX, UCHL3, MOCS2, CSNK1D, KANSL3, NTRK3, HDIP1, CCDC30, RNF130, DYNC2H1, PCM1, HP1BP3, SH3GLB2, TBC1D24, NDRG4, USP37, SPTAN1, SLC25A26, NOL11, MPDZ, BTBD3, AHCTF1, FKTN, SFT2D1, UBAC2, DCLK2, UNC50, ACLY, NCOA4, ACACA, MTDH, PPP4R3A, MARK2, UROD, NTM, MECR, SRSF11, VWC2L, RPS6KA1, POLDIP3, BBOF1, AP1B1, OGA, SNRPA1, RIF1, CACNA1B, DCTN1, HARS1, NRXN3, ST8SIA5, OXSR1, CHPT1, TRAPPC2L, APOO, KIF1B, KCND3, TPRA1, PDE6D, MIA2, PTPRK, PTCH1, ATXN7L1, ERMP1, CCZ1, ERBB4, INPP4A, RNF19B, CENPV, MYCBP2, PRKAB2, MADD, CNOT10, REV3L, GRM7, EDEM3, NSL1, GTF3A, IFFO1, TNPO3, NECAP2, PTPRD, UEVLD, MITD1, ACAP2, RIC3, SRA1, MRPL13, ARHGEF12, RBM3, ZBTB38, CD99L2, SBNO1, NAPA, PNPO, CMTM5, CDC42BPB, RSPRY1, PHACTR1, NADK, TRIT1, UTRN, BACC1, FAM171A1, PRKACB, PPFIA2, GOLGA2, DENND1A, GRIA4, ARHGEF10, ELF2, PDLIM5, ITPRID2, EXOC7, DNM2, UBE2F, NUP153, TCP11L2, PTPRF, LARP4, DDR1, PTPN2, PPT2, GOLT1B, CACNA1E, PMPCB, NKAIN2, PITRM1, ADAM22, OTUD6B, NCOA1, LAMP2, INTS10, MTERF4, EPB41L1, PIKFYVE, SLC15A4, ROBO2, SPIN1, PLBD2, NUDT22, NF1, SUGP2, FAM184A, RIPOR2, URGCP, EPS15L1, ABLIM2, MAP7, IDI1, DMXL1, MAP4K4, ACAA1, DGKI, EXOSC3, PRMT5, SLC25A25, MAGOHB, TRIP12, AP3S1, MIER1, IFT80, RANBP3, ORC3, METTL6, ZNF711, ARRDC3, BEX3, CACNA1A, CTNND2, PALM2AKAP2, GSTM4, HECTD2, KLHL18, CYB5R1, KIF16B, DNAJC24, PIK3C2A, CNNM1, CARS1, STARD10, TNRC6B, ST3GAL5, DNAAF9, TENM2, VPS37A, STIM1, NEK1, ERCC6L2, NPM3, SMARCA1, GRIP1, CERT1, PIP5K1B, SNRPG, NFE2L1, PALM, SPIDR, PKNOX2, KIAA1586, ITSN2, KDM5C, KAT7, PHKB, LONRF2, CALCRL, MAX, MOSPD1, BTRC, HNRNPDL, FAM13A, GOLGA1, AGAP2, NRCAM, PIR, PCMTD1, SHANK3, GRIN1, RBFA, PEX1, RABGEF1, GRM1, GOLM2, PLEKHA3, LMBR1, EI24, EP300, WDR7, OGDHL, RUNX1T1, SNX14, TMEM63B, RO60, CHD1L, AMN1, AKR1A1, SH3KBP1, RNF146, PTGES3, VAC14, MOBP, STAU1, ACER3, CARF, PAQR6, SPAG9, PARP6, PPP1R12A, POLA1, PUM1, BICDL1, BEND6, ANXA7, LSG1, SLC12A6, DHRS11, SPP1, MYNN, SYNE2, ST7L, MAPK11, CCSER2, PLEC, UPF3B, PCYT2, TOM1, DUSP22, GCC2, SH3D19, OSTF1, TMEM25, NT5C2, TAF2, SH3GLB1, BRPF3, GNPDA1, MRPL48, CKAP5, NRAS, EVL, AMACR, FRG1, FOXN3, PLEKHM2, JMJD1C, SEC31A, CD302, TXN2, SCMH1, ELMOD1, ELP3, MICU3, HARS2, ZMYM4, RAPGEF4, HSPH1, FAM135A, TYW5, ARFGAP1, RABEPK, ARMC8, NTRK2, AFF4, HDX, POLH, COX16, LAS1L, ZEB1, ERMARD, CDO1, CCNY, RBFOX1, BRD4, ARHGAP32, FGFR2, LUC7L, BMAL2, RIOK3, NEK4, SHANK1, POLB, MTRF1L, TPM2, JKAMP, CNIH1, USP14, AGK, COQ9, BANP, STXBP5L, PMS1, SYT14, LYPLA2, FGD4, NUCB2, NIT2, SLC9B2, RCHY1, SLC4A10, DPP8, USP28, ENOPH1, BBS1, UBE2J2, PARD3, ATG7, THTPA, CAMTA2, CDK8, ZFAND3, MANEAL
